Paper: PMC5725098
Gene lists read by software from the paper's tables and supplementary files (Rummagene). Names were converted to human gene symbols, whatever the organism studied; row order is not kept.

Column: oncotarget-08-99359.nxml--Immunomarkers; oncotarget-08-99359.nxml--Antibody
Caption: was matched with biopsied HCC. Details of the antibodies used are summarized in Table **5**  Information on primary antibodiesK19EpCAMCD133CAIXVEGFα-SMAFAP
Genes (5): CA9 FAP KRT19 PROM1 VEGFA
